Paper: PMC11721305
Source: Rummagene, which extracts columns of genes from supplementary tables. Genes are given as human symbols even where the study used another organism, and not in the table's order.

Column: jciinsight-10-184545-s165.xlsx-Figure_4C-Unnamed_3; jciinsight-10-184545-s165.xlsx-Figure_4C-Unnamed_9
Genes (18): IL7, CXCL10, IL13, CXCL9, IL6, IL15, VEGFA, IL17A, LIF, CCL2, CALCA, CCL5, IL2, IL10, IL4, IL9, IL3, IL5
